Paper: PMC12515644
Source: Rummagene, which extracts columns of genes from supplementary tables. Genes are given as human symbols even where the study used another organism, and not in the table's order.

Column: Table4.docx-0-Prognostic_value_of_73_upregulated_genes_in_TCGA_NDGC_univariate_and_multivariate_Cox_regression_analyses
Genes (73): ST8SIA1, HHEX, WWC3, ALK, SLC1A3, ARSB, APOE, TMEFF2, SMYD1, PBX3, TSPAN9, MRC1, CLEC12A, GPNMB, CD226, CXCL9, FGF9, LILRA4, TLR8, GRAP, FCGR3A, CLEC2B, SERPING1, TNC, GIMAP5, NAB2, CCR7, CCL23, GRPR, PPP1R18, GNLY, CACNA1E, ETV1, IGFN1, CCL19, F13A1, ITPKB, JCAD, CASQ1, RAB23, TRAT1, PDCD1, NKG7, CACNA1C, HVCN1, ATP10A, CMKLR1, FPR3, IGSF9B, CLEC10A, ITIH2, FCMR, IL17RD, CTLA4, COMP, AP1S2, P2RX7, SUCNR1, C4orf50, EOMES, IDS, SCRG1, SHISA3, ZNF683, S1PR2, LY86, KIR3DL1, PTPN14, IGF1, AKAP6, FMO1, CD177, DKK2
